Paper: PMC6598359
Gene lists read by software from the paper's tables and supplementary files (Rummagene). Names were converted to human gene symbols, whatever the organism studied; row order is not kept.

Column: 12862_2019_1449_MOESM1_ESM.docx-0-Locus
Caption: plover species showed subtle but significant differences for most morphological traits (ANCOVA, p < 0.00**1**)  Table S1. Estimates of h, number of haplotypes; s, number of segregating sites; π, nucleotide diversity; Tajima’s D value, substitution rate of each locus estimated based on the substitution rate for cytb and GenBank accession number for each mtDNA and nuclear locus of C. alexandrinus and C. dealbatus were provided. The substitution rate of each locus was calculated using the method in Li et al. (2010): the ratio of net genetic distance of each locus across ingroup–outgroup was calculated, compared with net distance of mitochondrial cytochrome b (cytb) and then multiplied by the substitution rate for cytb (0.0105 ± 0.0005 substitution/site/mya, Weir & Schluter 2008). Table S2. Estimates of pairwise FST for each microsatellite locus between C. alexandrinus and C. dealbatus, LD test result (same for both species), Na, number of alleles, Ho, observed heterozygosity and He, expected heterozygosity in each species. Table S3. PCR amplification protocols for three mtDNA, 16 nuclear exons and 22 microsatellite loci genotyped for C. alexandrinus and C. dealbatus. Table S4. Genetic differentiation between each pair of sampling localities of C. alexandrinus and C. dealbatus. Estimates were based on 1729 bp mtDNA (lower diagonal, ΦST) and 13 microsatellite loci (upper diagonal, FST). Values highlighted in red represent significant value after Bonferroni correction. Table S5 The morphological measurements of C. alexandrinus and C. dealbatus in different breeding sites along the Chinese coast, and Taiwan and Hainan Islands. Site reference number corresponds to numbers in Fig. 1 and Table 1. The number of sample size for each site (n), the mean value of measurements including bill and wing length, body mass and their respective standard deviations (SD) are given. Only DNA samples from a breeding site in Cangzhou were collected but not the measurement, the corresponding data is missing for this population. Mean and SD of bill length, wing length and body mass for each population. Measurement data of the site 3-Cangzhou was not collected. Table S6. Pearson’s correlation coefficients between pairwise of bioclimatic variables with the ranges of C. alexandrinus and C. dealbatus. Figure S1. Haplotype networks based on 80 individuals of 12 nuclear loci not shown in Fig. 2. C. alexandrinus (blue) and C. dealbatus (yellow). Figure S2. The Bayesian clustering analysis with STRUCTURE clearly suggested two genetic clusters corresponding to C. alexandrinus and C. dealbatus. Shown is the maximum value of the Delta K (Δ K) in posterior likelihood Ln P (X/K) over 10 runs per K of STRUCTURE. Figure S3. Niche of C. alexandrinus and C. dealbatus in climatic space from a principal component analysis (PCA-env). a) and b) show the niche characteristics of C. alexandrinus and C. dealbatus, respectively, along the first two axes of the PCA. Grey shading shows the density of  [...]
Genes (16): TLR3, USP38, BIRC2, FMN2, NFIL3, LACTBL1, INO80D, HERC1, MAML3, TMEM132B, NCOA6, MT-ND3, CCDC141, REST, CHST8, ADNP
